Paper: PMC11868211
Source: Rummagene, which extracts columns of genes from supplementary tables. Genes are given as human symbols even where the study used another organism, and not in the table's order.

Column: 10143_2025_Article_3425.nxml-Table_5-Abbreviation
Genes (5): CNP, NPPB, AVP, ADM, NPPA
